Source: Rummagene, which extracts columns of genes from supplementary tables. Genes are given as human symbols even where the study used another organism, and not in the table's order.

Genes (178): ATRX FAM3B TINAG ZNRD2 CAPRIN2 PCDHAC1 EPHA6 CCDC85A TMEM132D NLRP8 TP53 SPATA31H1 SOS2 MIA2 KLHL20 LAMB1 FBN2 NF2 CASP8 FLAD1 EP400 DOCK4 RRP12 ADGRB2 PHKA2 SLC8A3 FOXA1 TEX15 ANKRD45 IL1RAPL2 ENOX1 INTS5 CACNA1D PRPF8 MYBPC1 DMXL1 DOCK6 AKR1C4 LMAN1 BAP1 KRAS OR51B4 TUBA1B LTBP1 CFTR LRPPRC DOCK1 OCA2 OR8B4 PTCHD4 TRIM60 DCSTAMP OR2L2 AP2B1 MXRA5 SPOP KIAA1217 SPATA20 GSG1L TEAD2 PDZD2 EVC2 NSD1 CHRM2 USP9X NOTCH1 PSG1 DNAH11 UBASH3A DNMT1 KEAP1 ARHGEF6 RREB1 MYOCD PTEN RPL3L DSCAM CRLF2 GPR34 CHGB BNIP5 PIK3CA ZNF564 FARSB KIT CYP2C9 SPTA1 GAS2L2 LRRC47 PBRM1 PXDN NYNRIN PLEC IDH1 HS3ST4 HK3 CIC LRRIQ3 SLK NUP214 ADAM15 TRHDE CDKN2A MYH13 CDH1 SERPINA9 SLC31A1 CPS1 SH2D4B JAK1 SLC26A3 CD44 CFAP69 SLC6A9 TTN KEL H3-3A PPRC1 CTNNB1 SPATC1 FGFR3 AKAP3 DENND5B ARHGAP39 RB1 ADAMTS15 SLIT3 FDXR HRAS PLXNC1 DLG5 TEK FAT4 FBN1 TULP4 PCDHGC3 LCP2 C2CD5 MUC6 GALNT5 SMC6 NCOR2 TTC21B GATA3 CEP290 RESF1 FRY UBE3C TET2 SCN1A ENPP3 MAP1A PTPRH ZNF423 HOXB1 WFIKKN2 ALPK2 NF1 KRT31 MYO18B IDH2 PRKCB FHL2 CNTNAP1 RET MED12 XKRX NRAS PALB2 BRAF ZNF256 DNAH8 TBX22 MAN2C1 CELSR3 ACACA KCNH5 CHPF2
Column: pgen.1011134.s003.csv--x

Genes (182): PTCHD4 NCOR2 PIK3CA SLC31A1 USP9X LRPPRC MXRA5 CCDC85A SLC26A3 TMEM132D GATA3 SPTA1 NF1 FAM184A SLMAP CNTNAP1 WIZ SPATA31H1 ACACA CELSR3 NLRP8 CDK15 SMC6 ARHGEF6 ANKRD45 WFIKKN2 CLEC4C KLF13 JAK1 DNMT1 C2CD5 PCDHGC3 ZNF564 RESF1 AQP10 H2AC6 BRAF DNAH11 ADGRB2 SOS2 AKR1C4 MYOCD RPL3L SPATA20 RREB1 RB1 KCNH5 PCDH11X INTS5 PARP10 ARHGAP39 CTNNB1 NUP214 KEAP1 FRY OCA2 CD44 PTPA ATRX FBN2 PCDHAC1 IDH1 TPP1 SRGAP3 NOS1 GOSR2 OR11A1 ZNF99 TRIM60 MED12 MIA2 SCN1A OR51B4 AP2B1 SH3RF2 GALNT5 MUC6 GSG1L NOTCH1 KRAS HS3ST4 IDH2 HOXB1 TRMT44 PRPF8 PXDN TULP4 GAS2L2 SPOP CHGB SLC6A9 CHMP7 NSD1 CEP290 DOCK1 DOCK6 TEX15 NACA UBE3C SLIT3 IL1RAPL2 LHX4 KRT17 CFAP61 ZNF256 CACNA1D UBTF RAB13 NYNRIN VPS16 PSG7 CDH1 PTPRH DNAH8 MYBPC1 IFIT2 BNIP5 PTEN HRAS PALB2 FAM3B CHPF2 RRP12 VEPH1 KIAA1217 DDI1 CASP8 DCSTAMP TP53 MYH13 RET BAP1 SPAG9 UBASH3A ZNF559 NRAS CDKN2A SH3KBP1 STK32B CPS1 TEK DMXL1 LTN1 FBN1 PRKCB SERPINA9 PPRC1 PLXNC1 LAMB1 PLEC ENPP3 MAP1A ADAM15 AGPAT4 TTC21B ZNRD2 OR2L2 ADGRG1 STAG2 PBRM1 CDH8 CIC KRTAP10-10 KIT TEAD2 LTBP1 FGFR3 ZNF28 LMAN1 HK3 ZNF536 KRT31 TINAG CHRM2 SHISA5 ACTBL2 ZNF582 TBX22 ALPK2 OR8B4 ADAMTS15 H3-3A
Column: pgen.1011134.s006.csv--x

Genes (117): ZKSCAN7 PIK3CA FER1L6 CELSR3 SERPINA3 NLRX1 CREBBP PTPRZ1 MROH8 DPP3 GPR34 FBN2 DNAAF9 KRAS ATP11A MYO15A LRP5 BRAF LMAN1 MAP3K21 KEAP1 TEX15 TAB3 KCNH5 RIN2 RELN IDH2 MYH4 FGFR3 ADGRA2 MYH13 CASP8 MAGEA11 ALPK2 NRAS MARK1 OR10X1 ANKRD45 TMTC2 NYNRIN LTBP2 CSPG4 MYO18B ADGRE1 ITPR2 LOXL3 TUT1 OR10G7 OR51G1 UNC13D HRNR NRP2 CHRM2 PRKCI KMT2C FARSB CXADR CEP290 OR51B4 GJA8 RWDD1 MAN2C1 IDH1 OR52R1 EGFR CDH1 CRLF2 COL6A6 ZNF804B PTPRH NIPBL HRAS UBE3C MAB21L1 PTCHD3 PCDHB1 VWA8 NLRP8 MASTL OR2B6 NOS3 GMPPA FCRL1 FEM1B ITGB4 USF3 MYCBP2 IQUB TRIM60 PDE4DIP FNDC1 AKAP9 DSCAM JAK1 ENOX1 RP1L1 CTNNB1 ATF7IP VAV1 POLI TP53 LOXHD1 IL1RAPL2 PLEC DCAF1 HK3 TENM2 PCDHGA11 ADGRB2 FRY CWH43 SPOP MED12 TTC21B RRP12 SLC4A10 MROH5
Column: pgen.1011134.s007.csv--x

Genes (28): NSD1 RELN NF1 BAP1 ATRX CDH1 LAMA3 SMAD4 MGA BRCA1 KMT2A AXIN1 SPEG PCDH9 FAT4 MUC16 KANSL1 NCOR1 CDKN2A TP53 RB1 VHL ARID1A CTNND2 TTN AFF2 PCDH17 EP300
Column: pgen.1011134.s008.csv--x

Genes (173): DLG5 MYO18B PBRM1 TRHDE HS3ST4 HRAS ARHGAP39 MIA2 FHL2 HK3 CD44 INTS5 SPATA20 RPL3L PLEC DENND5B ZNRD2 LTBP1 TEAD2 SLIT3 NSD1 UBASH3A NCOR2 ADGRB2 CDH1 RB1 TBX22 DNMT1 PPRC1 PIK3CA DSCAM CEP290 CYP2C9 CELSR3 SPOP PALB2 CHRM2 SPTA1 TET2 CACNA1D GAS2L2 BNIP5 SLC26A3 LMAN1 SLC8A3 KCNH5 ANKRD45 HOXB1 NLRP8 FRY FBN2 OR2L2 IRF4 CAPRIN2 GPR34 ZNF423 USP9X OCA2 DOCK4 CNTNAP1 PLXNC1 MYBPC1 NOTCH1 FARSB MED12 BAP1 BRAF EPHA6 TEK AKR1C4 PDE4DIP TTC21B TTN LCP2 NF2 CHGB EP400 CIC SMC6 SLK DOCK1 TINAG MPHOSPH8 ZNF564 MAP1A DOCK6 PTPRH PTEN DNAH11 KIAA1217 IL1RAPL2 KEL RET ALPK2 GALNT5 PXDN AKAP3 SERPINA9 KIT SH2D4B RRP12 LRPPRC TMEM132D ENOX1 UBE3C DMXL1 ATRX KRAS CCDC85A DCSTAMP SPATC1 ENPP3 RESF1 SPATA31H1 DNAH8 SOS2 ARHGEF6 ZNF256 MXRA5 OR8B4 CFAP69 KRT31 C2CD5 TULP4 TRIM60 MYOCD PRKCB WFIKKN2 TUBA1B PTCHD4 PDE4D FMR1 IDH1 FAM3B XKRX PHKA2 LRRIQ3 CDKN2A CHPF2 CTNNB1 ADAMTS15 LRRC47 TP53 GSG1L KEAP1 SLC6A9 RREB1 TMEM59L MAN2C1 AP2B1 OR51B4 PSG1 MYH13 LAMB1 JAK1 TEX15 FGFR3 PCDHAC1 SLC31A1 ACACA MUC6 CFTR ADAM15 NRAS FARS2 FLAD1 IDH2 NUP214 NYNRIN NF1 CASP8 FBN1 CPS1
Column: pgen.1011134.s009.csv--x

Paper: PMC10829993
